Paper: PMC5517040 (part 8 of 40)
Gene lists read by software from the paper's tables and supplementary files (Rummagene). Names were converted to human gene symbols, whatever the organism studied; row order is not kept.

Column: pcbi.1005633.s004.xlsx-Table_S2-Unnamed_632
Caption: different, e.g., there were 1553 sDNB genes for adult s7, 696 for adult s5 (**S2 Table**)  sDNB and early-warning signals based on single sample.(XLSX)  Click here for additional data file
Genes (5): USP39, LSM4, KARS1, CTRL, GGCT

Column: pcbi.1005633.s004.xlsx-Table_S2-Unnamed_633
Caption: different, e.g., there were 1553 sDNB genes for adult s7, 696 for adult s5 (**S2 Table**)  sDNB and early-warning signals based on single sample.(XLSX)  Click here for additional data file
Genes (6): USP6, TMEM97, IFNB1, FGR, MMP8, DDX60

Column: pcbi.1005633.s004.xlsx-Table_S2-Unnamed_634
Caption: different, e.g., there were 1553 sDNB genes for adult s7, 696 for adult s5 (**S2 Table**)  sDNB and early-warning signals based on single sample.(XLSX)  Click here for additional data file
Genes (6): CCND1, RAB5A, PGAP1, HIPK3, SMU1, DNTT

Column: pcbi.1005633.s004.xlsx-Table_S2-Unnamed_635
Caption: different, e.g., there were 1553 sDNB genes for adult s7, 696 for adult s5 (**S2 Table**)  sDNB and early-warning signals based on single sample.(XLSX)  Click here for additional data file
Genes (6): KIAA0040, DCAF11, CBR1, GSTK1, IL12A, CPN2

Column: pcbi.1005633.s004.xlsx-Table_S2-Unnamed_636
Caption: different, e.g., there were 1553 sDNB genes for adult s7, 696 for adult s5 (**S2 Table**)  sDNB and early-warning signals based on single sample.(XLSX)  Click here for additional data file
Genes (6): ATP5F1C, SLC17A5, GPR65, P2RY6, COX5B, IFNGR1

Column: pcbi.1005633.s004.xlsx-Table_S2-Unnamed_637
Caption: different, e.g., there were 1553 sDNB genes for adult s7, 696 for adult s5 (**S2 Table**)  sDNB and early-warning signals based on single sample.(XLSX)  Click here for additional data file
Genes (6): KPNA2, PELI1, HS3ST3B1, SLC31A1, STAP1, CALHM2

Column: pcbi.1005633.s004.xlsx-Table_S2-Unnamed_638
Caption: different, e.g., there were 1553 sDNB genes for adult s7, 696 for adult s5 (**S2 Table**)  sDNB and early-warning signals based on single sample.(XLSX)  Click here for additional data file
Genes (6): GM2A, ZNF277, CDK18, COL6A1, CDON, HMOX1

Column: pcbi.1005633.s004.xlsx-Table_S2-Unnamed_639
Caption: different, e.g., there were 1553 sDNB genes for adult s7, 696 for adult s5 (**S2 Table**)  sDNB and early-warning signals based on single sample.(XLSX)  Click here for additional data file
Genes (6): UBE2J1, UNC93B1, MYD88, MKLN1, SERPINB9, CARD10

Column: pcbi.1005633.s004.xlsx-Table_S2-Unnamed_640
Caption: different, e.g., there were 1553 sDNB genes for adult s7, 696 for adult s5 (**S2 Table**)  sDNB and early-warning signals based on single sample.(XLSX)  Click here for additional data file
Genes (6): NAT1, PLPBP, ADAM15, DSG3, ECT2, PTH

Column: pcbi.1005633.s004.xlsx-Table_S2-Unnamed_641
Caption: different, e.g., there were 1553 sDNB genes for adult s7, 696 for adult s5 (**S2 Table**)  sDNB and early-warning signals based on single sample.(XLSX)  Click here for additional data file
Genes (6): PELI1, FEZ2, CYLD, GLRX, GCA, TRIP10

Column: pcbi.1005633.s004.xlsx-Table_S2-Unnamed_642
Caption: different, e.g., there were 1553 sDNB genes for adult s7, 696 for adult s5 (**S2 Table**)  sDNB and early-warning signals based on single sample.(XLSX)  Click here for additional data file
Genes (6): RAPGEF4, TJP2, ROBO1, SCT, COQ2, MAP3K5

Column: pcbi.1005633.s004.xlsx-Table_S2-Unnamed_643
Caption: different, e.g., there were 1553 sDNB genes for adult s7, 696 for adult s5 (**S2 Table**)  sDNB and early-warning signals based on single sample.(XLSX)  Click here for additional data file
Genes (6): CAPN3, FLNB, MBNL1, LIMK2, SLC12A8, SOX5

Column: pcbi.1005633.s004.xlsx-Table_S2-Unnamed_644
Caption: different, e.g., there were 1553 sDNB genes for adult s7, 696 for adult s5 (**S2 Table**)  sDNB and early-warning signals based on single sample.(XLSX)  Click here for additional data file
Genes (6): CPQ, HJURP, SLC38A6, SNX13, MBD2, PEX26

Column: pcbi.1005633.s004.xlsx-Table_S2-Unnamed_645
Caption: different, e.g., there were 1553 sDNB genes for adult s7, 696 for adult s5 (**S2 Table**)  sDNB and early-warning signals based on single sample.(XLSX)  Click here for additional data file
Genes (6): SCAF11, AP3S2, ASB8, ELL2, MT4, ADCY1

Column: pcbi.1005633.s004.xlsx-Table_S2-Unnamed_646
Caption: different, e.g., there were 1553 sDNB genes for adult s7, 696 for adult s5 (**S2 Table**)  sDNB and early-warning signals based on single sample.(XLSX)  Click here for additional data file
Genes (6): NXT2, SLC25A37, NR0B1, CTSZ, SLC9D1, RWDD1

Column: pcbi.1005633.s004.xlsx-Table_S2-Unnamed_647
Caption: different, e.g., there were 1553 sDNB genes for adult s7, 696 for adult s5 (**S2 Table**)  sDNB and early-warning signals based on single sample.(XLSX)  Click here for additional data file
Genes (6): PSMC6, CLIC1, CDKN1A, CHUK, USP13, CUL1

Column: pcbi.1005633.s004.xlsx-Table_S2-Unnamed_648
Caption: different, e.g., there were 1553 sDNB genes for adult s7, 696 for adult s5 (**S2 Table**)  sDNB and early-warning signals based on single sample.(XLSX)  Click here for additional data file
Genes (6): ORM2, PSMB2, EIF4EBP1, UBXN4, SRGN, TUBA1A

Column: pcbi.1005633.s004.xlsx-Table_S2-Unnamed_649
Caption: different, e.g., there were 1553 sDNB genes for adult s7, 696 for adult s5 (**S2 Table**)  sDNB and early-warning signals based on single sample.(XLSX)  Click here for additional data file
Genes (6): NADK, FFAR2, CPQ, TNFRSF21, HEBP2, GLUL

Column: pcbi.1005633.s004.xlsx-Table_S2-Unnamed_650
Caption: different, e.g., there were 1553 sDNB genes for adult s7, 696 for adult s5 (**S2 Table**)  sDNB and early-warning signals based on single sample.(XLSX)  Click here for additional data file
Genes (6): GALNT4, RIPK4, CLPB, FRMD4B, AOAH, TINF2

Column: pcbi.1005633.s004.xlsx-Table_S2-Unnamed_651
Caption: different, e.g., there were 1553 sDNB genes for adult s7, 696 for adult s5 (**S2 Table**)  sDNB and early-warning signals based on single sample.(XLSX)  Click here for additional data file
Genes (6): PTPN14, FAR2, NDUFV2, TOPORS, PDIA6, RBM48

Column: pcbi.1005633.s004.xlsx-Table_S2-Unnamed_652
Caption: different, e.g., there were 1553 sDNB genes for adult s7, 696 for adult s5 (**S2 Table**)  sDNB and early-warning signals based on single sample.(XLSX)  Click here for additional data file
Genes (6): H4C6, IFITM3, VCAM1, SRRD, PLIN3, ZBTB33

Column: pcbi.1005633.s004.xlsx-Table_S2-Unnamed_653
Caption: different, e.g., there were 1553 sDNB genes for adult s7, 696 for adult s5 (**S2 Table**)  sDNB and early-warning signals based on single sample.(XLSX)  Click here for additional data file
Genes (6): LYRM1, KRT7, GMPR2, RHBDF2, NASP, ZC3HAV1

Column: pcbi.1005633.s004.xlsx-Table_S2-Unnamed_654
Caption: different, e.g., there were 1553 sDNB genes for adult s7, 696 for adult s5 (**S2 Table**)  sDNB and early-warning signals based on single sample.(XLSX)  Click here for additional data file
Genes (6): MOB1A, MTG1, GTF2IRD1, HFE, DDX3Y, DNAJA2

Column: pcbi.1005633.s004.xlsx-Table_S2-Unnamed_655
Caption: different, e.g., there were 1553 sDNB genes for adult s7, 696 for adult s5 (**S2 Table**)  sDNB and early-warning signals based on single sample.(XLSX)  Click here for additional data file
Genes (6): RBM7, POLQ, SCARF1, GADD45GIP1, RPAP3, VAMP3

Column: pcbi.1005633.s004.xlsx-Table_S2-Unnamed_656
Caption: different, e.g., there were 1553 sDNB genes for adult s7, 696 for adult s5 (**S2 Table**)  sDNB and early-warning signals based on single sample.(XLSX)  Click here for additional data file
Genes (6): RMND1, NR1D2, SLC6A14, TSC22D2, HOMER3, ABCA12

Column: pcbi.1005633.s004.xlsx-Table_S2-Unnamed_657
Caption: different, e.g., there were 1553 sDNB genes for adult s7, 696 for adult s5 (**S2 Table**)  sDNB and early-warning signals based on single sample.(XLSX)  Click here for additional data file
Genes (6): TONSL, SLC38A6, SLC1A1, GPR65, STS, SCNM1

Column: pcbi.1005633.s004.xlsx-Table_S2-Unnamed_658
Caption: different, e.g., there were 1553 sDNB genes for adult s7, 696 for adult s5 (**S2 Table**)  sDNB and early-warning signals based on single sample.(XLSX)  Click here for additional data file
Genes (6): PSMB8, COMMD10, GABRE, CD52, THOC5, FBXO38

Column: pcbi.1005633.s004.xlsx-Table_S2-Unnamed_659
Caption: different, e.g., there were 1553 sDNB genes for adult s7, 696 for adult s5 (**S2 Table**)  sDNB and early-warning signals based on single sample.(XLSX)  Click here for additional data file
Genes (6): QPRT, NKAIN1, NDUFA6, OBSL1, WDR12, KLF4

Column: pcbi.1005633.s004.xlsx-Table_S2-Unnamed_660
Caption: different, e.g., there were 1553 sDNB genes for adult s7, 696 for adult s5 (**S2 Table**)  sDNB and early-warning signals based on single sample.(XLSX)  Click here for additional data file
Genes (6): CHRNA9, KIAA0040, TMEM165, KDM6A, KLC1, MED6

Column: pcbi.1005633.s004.xlsx-Table_S2-Unnamed_661
Caption: different, e.g., there were 1553 sDNB genes for adult s7, 696 for adult s5 (**S2 Table**)  sDNB and early-warning signals based on single sample.(XLSX)  Click here for additional data file
Genes (6): C11orf24, ADAR, VNN2, ENY2, PLXNB2, FCGR2B

Column: pcbi.1005633.s004.xlsx-Table_S2-Unnamed_662
Caption: different, e.g., there were 1553 sDNB genes for adult s7, 696 for adult s5 (**S2 Table**)  sDNB and early-warning signals based on single sample.(XLSX)  Click here for additional data file
Genes (6): FAP, PPM1A, TSPAN31, CLEC2B, RAB27A, FABP7

Column: pcbi.1005633.s004.xlsx-Table_S2-Unnamed_663
Caption: different, e.g., there were 1553 sDNB genes for adult s7, 696 for adult s5 (**S2 Table**)  sDNB and early-warning signals based on single sample.(XLSX)  Click here for additional data file
Genes (5): IFT25, IRAK3, TAF1, C6orf62, NREP

Column: pcbi.1005633.s004.xlsx-Table_S2-Unnamed_664
Caption: different, e.g., there were 1553 sDNB genes for adult s7, 696 for adult s5 (**S2 Table**)  sDNB and early-warning signals based on single sample.(XLSX)  Click here for additional data file
Genes (6): TUSC2, GOLM1, SNX11, SDC1, KMO, SLC18A1

Column: pcbi.1005633.s004.xlsx-Table_S2-Unnamed_665
Caption: different, e.g., there were 1553 sDNB genes for adult s7, 696 for adult s5 (**S2 Table**)  sDNB and early-warning signals based on single sample.(XLSX)  Click here for additional data file
Genes (6): SLK, SEC24D, MICU1, CCNB1, SRD5A3, ERP29

Column: pcbi.1005633.s004.xlsx-Table_S2-Unnamed_666
Caption: different, e.g., there were 1553 sDNB genes for adult s7, 696 for adult s5 (**S2 Table**)  sDNB and early-warning signals based on single sample.(XLSX)  Click here for additional data file
Genes (6): RNF138, GPX3, PPP3R1, VCPIP1, SSR2, GSTO1

Column: pcbi.1005633.s004.xlsx-Table_S2-Unnamed_667
Caption: different, e.g., there were 1553 sDNB genes for adult s7, 696 for adult s5 (**S2 Table**)  sDNB and early-warning signals based on single sample.(XLSX)  Click here for additional data file
Genes (6): CDCA3, SRC, MICALL1, CYBC1, APOC1, NANS

Column: pcbi.1005633.s004.xlsx-Table_S2-Unnamed_668
Caption: different, e.g., there were 1553 sDNB genes for adult s7, 696 for adult s5 (**S2 Table**)  sDNB and early-warning signals based on single sample.(XLSX)  Click here for additional data file
Genes (6): TSPAN7, PRIM1, TNFRSF14, ARSB, LRRC40, GTF2B

Column: pcbi.1005633.s004.xlsx-Table_S2-Unnamed_669
Caption: different, e.g., there were 1553 sDNB genes for adult s7, 696 for adult s5 (**S2 Table**)  sDNB and early-warning signals based on single sample.(XLSX)  Click here for additional data file
Genes (6): CLTB, DNASE1, SPARCL1, COX5B, S100A6, PHTF2

Column: pcbi.1005633.s004.xlsx-Table_S2-Unnamed_670
Caption: different, e.g., there were 1553 sDNB genes for adult s7, 696 for adult s5 (**S2 Table**)  sDNB and early-warning signals based on single sample.(XLSX)  Click here for additional data file
Genes (6): DEDD, CLEC4E, ARHGAP29, H2AC8, PPID, NCAPH

Column: pcbi.1005633.s004.xlsx-Table_S2-Unnamed_671
Caption: different, e.g., there were 1553 sDNB genes for adult s7, 696 for adult s5 (**S2 Table**)  sDNB and early-warning signals based on single sample.(XLSX)  Click here for additional data file
Genes (6): NAPA, REL, SQLE, CDK18, CXCL9, COL4A5

Column: pcbi.1005633.s004.xlsx-Table_S2-Unnamed_672
Caption: different, e.g., there were 1553 sDNB genes for adult s7, 696 for adult s5 (**S2 Table**)  sDNB and early-warning signals based on single sample.(XLSX)  Click here for additional data file
Genes (6): WSB2, SSX5, EPRS1, PTPRC, PSENEN, GNG5

Column: pcbi.1005633.s004.xlsx-Table_S2-Unnamed_673
Caption: different, e.g., there were 1553 sDNB genes for adult s7, 696 for adult s5 (**S2 Table**)  sDNB and early-warning signals based on single sample.(XLSX)  Click here for additional data file
Genes (6): MEF2C, TRIP12, H3C7, RHOT1, HPS1, JAG1

Column: pcbi.1005633.s004.xlsx-Table_S2-Unnamed_674
Caption: different, e.g., there were 1553 sDNB genes for adult s7, 696 for adult s5 (**S2 Table**)  sDNB and early-warning signals based on single sample.(XLSX)  Click here for additional data file
Genes (6): SPAM1, UPP1, APOBEC3A, P2RX4, GABRB1, AIF1

Column: pcbi.1005633.s004.xlsx-Table_S2-Unnamed_675
Caption: different, e.g., there were 1553 sDNB genes for adult s7, 696 for adult s5 (**S2 Table**)  sDNB and early-warning signals based on single sample.(XLSX)  Click here for additional data file
Genes (6): TBX3, ATP8A1, VASH1, CHUK, IL4, SHANK1

Column: pcbi.1005633.s004.xlsx-Table_S2-Unnamed_676
Caption: different, e.g., there were 1553 sDNB genes for adult s7, 696 for adult s5 (**S2 Table**)  sDNB and early-warning signals based on single sample.(XLSX)  Click here for additional data file
Genes (6): SEC24D, HAUS4, CASP1, BPI, ACSL1, TMEM50B

Column: pcbi.1005633.s004.xlsx-Table_S2-Unnamed_677
Caption: different, e.g., there were 1553 sDNB genes for adult s7, 696 for adult s5 (**S2 Table**)  sDNB and early-warning signals based on single sample.(XLSX)  Click here for additional data file
Genes (6): NAGA, CDR2L, ESF1, RER1, PPP3R1, CALCRL

Column: pcbi.1005633.s004.xlsx-Table_S2-Unnamed_678
Caption: different, e.g., there were 1553 sDNB genes for adult s7, 696 for adult s5 (**S2 Table**)  sDNB and early-warning signals based on single sample.(XLSX)  Click here for additional data file
Genes (6): NPBWR2, NAGK, TEP1, UBXN6, TRIP6, WEE1

Column: pcbi.1005633.s004.xlsx-Table_S2-Unnamed_679
Caption: different, e.g., there were 1553 sDNB genes for adult s7, 696 for adult s5 (**S2 Table**)  sDNB and early-warning signals based on single sample.(XLSX)  Click here for additional data file
Genes (6): UBE2J1, UBC, BFAR, C1GALT1C1, TMPRSS15, CDC73

Column: pcbi.1005633.s004.xlsx-Table_S2-Unnamed_680
Caption: different, e.g., there were 1553 sDNB genes for adult s7, 696 for adult s5 (**S2 Table**)  sDNB and early-warning signals based on single sample.(XLSX)  Click here for additional data file
Genes (6): MKRN3, RAB8A, GNPDA1, NKIRAS2, NAPG, VLDLR

Column: pcbi.1005633.s004.xlsx-Table_S2-Unnamed_681
Caption: different, e.g., there were 1553 sDNB genes for adult s7, 696 for adult s5 (**S2 Table**)  sDNB and early-warning signals based on single sample.(XLSX)  Click here for additional data file
Genes (6): MMP3, ASCL2, HIPK3, MOSPD2, USP8, UBE2B

Column: pcbi.1005633.s004.xlsx-Table_S2-Unnamed_682
Caption: different, e.g., there were 1553 sDNB genes for adult s7, 696 for adult s5 (**S2 Table**)  sDNB and early-warning signals based on single sample.(XLSX)  Click here for additional data file
Genes (6): DNAJC1, ZNF701, RAB8A, SPA17, RB1CC1, EXT1

Column: pcbi.1005633.s004.xlsx-Table_S2-Unnamed_683
Caption: different, e.g., there were 1553 sDNB genes for adult s7, 696 for adult s5 (**S2 Table**)  sDNB and early-warning signals based on single sample.(XLSX)  Click here for additional data file
Genes (6): ISLR, ARF3, RPL24, MRPS18A, MAPK8, P4HA2

Column: pcbi.1005633.s004.xlsx-Table_S2-Unnamed_684
Caption: different, e.g., there were 1553 sDNB genes for adult s7, 696 for adult s5 (**S2 Table**)  sDNB and early-warning signals based on single sample.(XLSX)  Click here for additional data file
Genes (6): POLR3D, SPCS3, MYDGF, DISC1, TMEFF1, DUSP3

Column: pcbi.1005633.s004.xlsx-Table_S2-Unnamed_685
Caption: different, e.g., there were 1553 sDNB genes for adult s7, 696 for adult s5 (**S2 Table**)  sDNB and early-warning signals based on single sample.(XLSX)  Click here for additional data file
Genes (6): TLE4, SCAMP1, DMBT1, ZNF91, TENM3, BID

Column: pcbi.1005633.s004.xlsx-Table_S2-Unnamed_686
Caption: different, e.g., there were 1553 sDNB genes for adult s7, 696 for adult s5 (**S2 Table**)  sDNB and early-warning signals based on single sample.(XLSX)  Click here for additional data file
Genes (6): PDE4D, JMJD1C, SLC25A28, CPM, FABP4, DDR1

Column: pcbi.1005633.s004.xlsx-Table_S2-Unnamed_687
Caption: different, e.g., there were 1553 sDNB genes for adult s7, 696 for adult s5 (**S2 Table**)  sDNB and early-warning signals based on single sample.(XLSX)  Click here for additional data file
Genes (6): CD300A, FHL2, ADGRG2, SLC7A11, AKR1C3, TSPO

Column: pcbi.1005633.s004.xlsx-Table_S2-Unnamed_688
Caption: different, e.g., there were 1553 sDNB genes for adult s7, 696 for adult s5 (**S2 Table**)  sDNB and early-warning signals based on single sample.(XLSX)  Click here for additional data file
Genes (6): PARP3, TAS2R3, IL17RB, TESK2, AZI2, TBL1XR1

Column: pcbi.1005633.s004.xlsx-Table_S2-Unnamed_689
Caption: different, e.g., there were 1553 sDNB genes for adult s7, 696 for adult s5 (**S2 Table**)  sDNB and early-warning signals based on single sample.(XLSX)  Click here for additional data file
Genes (6): NDUFA5, FMR1, ATG9A, PSPH, PTGS2, PTX3

Column: pcbi.1005633.s004.xlsx-Table_S2-Unnamed_690
Caption: different, e.g., there were 1553 sDNB genes for adult s7, 696 for adult s5 (**S2 Table**)  sDNB and early-warning signals based on single sample.(XLSX)  Click here for additional data file
Genes (6): APOM, TNFRSF14, RABGGTA, FYB1, CKM, ADM

Column: pcbi.1005633.s004.xlsx-Table_S2-Unnamed_691
Caption: different, e.g., there were 1553 sDNB genes for adult s7, 696 for adult s5 (**S2 Table**)  sDNB and early-warning signals based on single sample.(XLSX)  Click here for additional data file
Genes (6): DARS1, PARD6B, DNAJB4, UAP1L1, WDHD1, LAMTOR5

Column: pcbi.1005633.s004.xlsx-Table_S2-Unnamed_692
Caption: different, e.g., there were 1553 sDNB genes for adult s7, 696 for adult s5 (**S2 Table**)  sDNB and early-warning signals based on single sample.(XLSX)  Click here for additional data file
Genes (6): ATP1B1, ZCCHC2, NLRP3, ST8SIA4, RAB7A, RGS5

Column: pcbi.1005633.s004.xlsx-Table_S2-Unnamed_693
Caption: different, e.g., there were 1553 sDNB genes for adult s7, 696 for adult s5 (**S2 Table**)  sDNB and early-warning signals based on single sample.(XLSX)  Click here for additional data file
Genes (5): CPT1B, KRT3, PEX2, DPYS, SNF8

Column: pcbi.1005633.s004.xlsx-Table_S2-Unnamed_694
Caption: different, e.g., there were 1553 sDNB genes for adult s7, 696 for adult s5 (**S2 Table**)  sDNB and early-warning signals based on single sample.(XLSX)  Click here for additional data file
Genes (6): RBM19, TYMP, AP1S1, AVL9, LAMB4, NDUFC1

Column: pcbi.1005633.s004.xlsx-Table_S2-Unnamed_695
Caption: different, e.g., there were 1553 sDNB genes for adult s7, 696 for adult s5 (**S2 Table**)  sDNB and early-warning signals based on single sample.(XLSX)  Click here for additional data file
Genes (6): UBXN4, NEU1, CPPED1, DSCC1, STX7, SNX4

Column: pcbi.1005633.s004.xlsx-Table_S2-Unnamed_696
Caption: different, e.g., there were 1553 sDNB genes for adult s7, 696 for adult s5 (**S2 Table**)  sDNB and early-warning signals based on single sample.(XLSX)  Click here for additional data file
Genes (6): PTS, MRPL23, TNNI3K, SCGB2A2, SLC25A46, PSME2

Column: pcbi.1005633.s004.xlsx-Table_S2-Unnamed_697
Caption: different, e.g., there were 1553 sDNB genes for adult s7, 696 for adult s5 (**S2 Table**)  sDNB and early-warning signals based on single sample.(XLSX)  Click here for additional data file
Genes (6): XPO1, MILR1, ELF3, RPL27, S100A8, ARHGAP26

Column: pcbi.1005633.s004.xlsx-Table_S2-Unnamed_698
Caption: different, e.g., there were 1553 sDNB genes for adult s7, 696 for adult s5 (**S2 Table**)  sDNB and early-warning signals based on single sample.(XLSX)  Click here for additional data file
Genes (6): DGLUCY, ST8SIA4, ATP5MG, ALDH1A1, RRAGB, CYSLTR2

Column: pcbi.1005633.s004.xlsx-Table_S2-Unnamed_699
Caption: different, e.g., there were 1553 sDNB genes for adult s7, 696 for adult s5 (**S2 Table**)  sDNB and early-warning signals based on single sample.(XLSX)  Click here for additional data file
Genes (5): CDC73, ETV5, FAM111A, SCYL2, APOBEC3A

Column: pcbi.1005633.s010.xlsx-Table_S8-Unnamed_3
Caption: stage IIIB LUAD in TCGA (Table 1), with 10 sDNBs identified by our method (**S8 Table**)  The genes of sDNB of every sample in stage IIIB for LUAD.(XLSX)  Click here for additional data file
Genes (7): VGF, STX1A, TMEM63C, PYCR2, MAGEA9B, MAP7, STIP1

Column: pcbi.1005633.s010.xlsx-Table_S8-Unnamed_4
Caption: stage IIIB LUAD in TCGA (Table 1), with 10 sDNBs identified by our method (**S8 Table**)  The genes of sDNB of every sample in stage IIIB for LUAD.(XLSX)  Click here for additional data file
Genes (9): ALDH3A2, RFX6, TFCP2L1, SKA3, ZNF695, ZPLD1, TRIM16, P4HA1, AGK

Column: pcbi.1005633.s010.xlsx-Table_S8-Unnamed_5
Caption: stage IIIB LUAD in TCGA (Table 1), with 10 sDNBs identified by our method (**S8 Table**)  The genes of sDNB of every sample in stage IIIB for LUAD.(XLSX)  Click here for additional data file
Genes (10): ZC3HAV1L, VGF, TMEM200C, HYCC1, SERPINC1, MRPL28, DBNDD1, RBMX, PLXNB3, ADAM9

Column: pcbi.1005633.s010.xlsx-Table_S8-Unnamed_6
Caption: stage IIIB LUAD in TCGA (Table 1), with 10 sDNBs identified by our method (**S8 Table**)  The genes of sDNB of every sample in stage IIIB for LUAD.(XLSX)  Click here for additional data file
Genes (8): MND1, MUC6, GORASP2, UBE2Q1, BAIAP2L2, KRT16, ICA1, PYGB

Column: pcbi.1005633.s010.xlsx-Table_S8-Unnamed_7
Caption: stage IIIB LUAD in TCGA (Table 1), with 10 sDNBs identified by our method (**S8 Table**)  The genes of sDNB of every sample in stage IIIB for LUAD.(XLSX)  Click here for additional data file
Genes (8): STX1A, STK31, PXT1, PSMG4, CRISP3, LAMB3, OVOL1, CEP43

Column: pcbi.1005633.s010.xlsx-Table_S8-Unnamed_8
Caption: stage IIIB LUAD in TCGA (Table 1), with 10 sDNBs identified by our method (**S8 Table**)  The genes of sDNB of every sample in stage IIIB for LUAD.(XLSX)  Click here for additional data file
Genes (7): TNFSF9, IARS2, LAMB3, TICAM2, STX1A, MOV10, RSL1D1

Column: pcbi.1005633.s010.xlsx-Table_S8-Unnamed_9
Caption: stage IIIB LUAD in TCGA (Table 1), with 10 sDNBs identified by our method (**S8 Table**)  The genes of sDNB of every sample in stage IIIB for LUAD.(XLSX)  Click here for additional data file
Genes (9): TDRKH, POLR1F, CCNE1, TTBK1, AGT, PRAME, SACK1A, VPS72, B3GNT6

Column: pcbi.1005633.s010.xlsx-Table_S8-Unnamed_10
Caption: stage IIIB LUAD in TCGA (Table 1), with 10 sDNBs identified by our method (**S8 Table**)  The genes of sDNB of every sample in stage IIIB for LUAD.(XLSX)  Click here for additional data file
Genes (9): POLE2, KIF23, NT5M, ECT2, ADH4, CTNND2, MEGF10, ANGPTL4, TFR2

Column: pcbi.1005633.s010.xlsx-Table_S8-Unnamed_11
Caption: stage IIIB LUAD in TCGA (Table 1), with 10 sDNBs identified by our method (**S8 Table**)  The genes of sDNB of every sample in stage IIIB for LUAD.(XLSX)  Click here for additional data file
Genes (7): FUT8, HHIPL2, EPHA8, CCDC198, CPSF6, PCDHB13, IARS2

Column: pcbi.1005633.s010.xlsx-Table_S8-Unnamed_12
Caption: stage IIIB LUAD in TCGA (Table 1), with 10 sDNBs identified by our method (**S8 Table**)  The genes of sDNB of every sample in stage IIIB for LUAD.(XLSX)  Click here for additional data file
Genes (9): APCDD1L, TCN1, CHGB, HOXC10, VPS35L, WNT3, LDHB, CENPK, PRPF39

Column: pcbi.1005633.s010.xlsx-Table_S8-Unnamed_13
Caption: stage IIIB LUAD in TCGA (Table 1), with 10 sDNBs identified by our method (**S8 Table**)  The genes of sDNB of every sample in stage IIIB for LUAD.(XLSX)  Click here for additional data file
Genes (9): KCND2, CDCP1, NDRG1, HAPLN1, DNAJC7, SPDEF, PIGG, MTFR1, CCDC185

Column: pcbi.1005633.s010.xlsx-Table_S8-Unnamed_14
Caption: stage IIIB LUAD in TCGA (Table 1), with 10 sDNBs identified by our method (**S8 Table**)  The genes of sDNB of every sample in stage IIIB for LUAD.(XLSX)  Click here for additional data file
Genes (9): NUDT11, MEIOC, TIGD3, C12orf60, ENTPD8, UBQLN4, ZNF391, METTL2B, SHOX2

Column: pcbi.1005633.s010.xlsx-Table_S8-Unnamed_15
Caption: stage IIIB LUAD in TCGA (Table 1), with 10 sDNBs identified by our method (**S8 Table**)  The genes of sDNB of every sample in stage IIIB for LUAD.(XLSX)  Click here for additional data file
Genes (10): PPP1R35, C5orf46, ANKRD34A, DPP9, HYAL3, PDIA4, DNAH14, PLPP4, SST, KRT83

Column: pcbi.1005633.s010.xlsx-Table_S8-Unnamed_16
Caption: stage IIIB LUAD in TCGA (Table 1), with 10 sDNBs identified by our method (**S8 Table**)  The genes of sDNB of every sample in stage IIIB for LUAD.(XLSX)  Click here for additional data file
Genes (9): CHML, IDI2, H2BC15, ASNS, GDA, CCSER1, CPD, CALCR, UBE2QL1

Column: pcbi.1005633.s010.xlsx-Table_S8-Unnamed_17
Caption: stage IIIB LUAD in TCGA (Table 1), with 10 sDNBs identified by our method (**S8 Table**)  The genes of sDNB of every sample in stage IIIB for LUAD.(XLSX)  Click here for additional data file
Genes (10): FNBP1L, PLAG1, HTR4, ZP3, PKP3, FOXD2, EXO1, MLLT11, EIF2AK1, YME1L1

Column: pcbi.1005633.s010.xlsx-Table_S8-Unnamed_18
Caption: stage IIIB LUAD in TCGA (Table 1), with 10 sDNBs identified by our method (**S8 Table**)  The genes of sDNB of every sample in stage IIIB for LUAD.(XLSX)  Click here for additional data file
Genes (10): KRTAP3-1, PRAP1, TFG, IL36R, IBSP, PBK, ELOVL4, ATG16L1, LMTK3, ZNF479

Column: pcbi.1005633.s010.xlsx-Table_S8-Unnamed_19
Caption: stage IIIB LUAD in TCGA (Table 1), with 10 sDNBs identified by our method (**S8 Table**)  The genes of sDNB of every sample in stage IIIB for LUAD.(XLSX)  Click here for additional data file
Genes (7): SPX, HOXC11, SPDEF, MAGEC2, CPNE7, SKA1, WDR72

Column: pcbi.1005633.s010.xlsx-Table_S8-Unnamed_20
Caption: stage IIIB LUAD in TCGA (Table 1), with 10 sDNBs identified by our method (**S8 Table**)  The genes of sDNB of every sample in stage IIIB for LUAD.(XLSX)  Click here for additional data file
Genes (9): UNC5A, NVL, GSTP1, MANSC1, CHAT, IPO7, CYP11B1, FLVCR1, KISS1R

Column: pcbi.1005633.s010.xlsx-Table_S8-Unnamed_21
Caption: stage IIIB LUAD in TCGA (Table 1), with 10 sDNBs identified by our method (**S8 Table**)  The genes of sDNB of every sample in stage IIIB for LUAD.(XLSX)  Click here for additional data file
Genes (8): CDH18, FAM135B, TNNT1, GGN, OR1J4, TNFRSF18, BPIFB2, KRT18

Column: pcbi.1005633.s010.xlsx-Table_S8-Unnamed_22
Caption: stage IIIB LUAD in TCGA (Table 1), with 10 sDNBs identified by our method (**S8 Table**)  The genes of sDNB of every sample in stage IIIB for LUAD.(XLSX)  Click here for additional data file
Genes (9): MINAR1, AIDA, KRT6A, MYEOV, SPX, GLRA3, NCSTN, PDZK1IP1, MYCL

Column: pcbi.1005633.s010.xlsx-Table_S8-Unnamed_23
Caption: stage IIIB LUAD in TCGA (Table 1), with 10 sDNBs identified by our method (**S8 Table**)  The genes of sDNB of every sample in stage IIIB for LUAD.(XLSX)  Click here for additional data file
Genes (8): SCN8A, GALNT14, SLC20A1, B3GNT3, GINS1, TMEM229A, CCN4, GFUS

Column: pcbi.1005633.s010.xlsx-Table_S8-Unnamed_24
Caption: stage IIIB LUAD in TCGA (Table 1), with 10 sDNBs identified by our method (**S8 Table**)  The genes of sDNB of every sample in stage IIIB for LUAD.(XLSX)  Click here for additional data file
Genes (9): ARL14, ZIC5, ECT2, FOXD1, PKHD1, C8A, CYP46A1, FGF5, SRPK3

Column: pcbi.1005633.s010.xlsx-Table_S8-Unnamed_25
Caption: stage IIIB LUAD in TCGA (Table 1), with 10 sDNBs identified by our method (**S8 Table**)  The genes of sDNB of every sample in stage IIIB for LUAD.(XLSX)  Click here for additional data file
Genes (9): BCL2L15, SPDEF, YY1, SLC38A3, TTYH1, KRT86, CA12, RAB27B, KNSTRN

Column: pcbi.1005633.s010.xlsx-Table_S8-Unnamed_26
Caption: stage IIIB LUAD in TCGA (Table 1), with 10 sDNBs identified by our method (**S8 Table**)  The genes of sDNB of every sample in stage IIIB for LUAD.(XLSX)  Click here for additional data file
Genes (9): MYO1E, TRIM10, RHBDL1, DPY19L1, PLIN3, ASB11, DNAH14, SLC10A4, KCNV1

Column: pcbi.1005633.s010.xlsx-Table_S8-Unnamed_27
Caption: stage IIIB LUAD in TCGA (Table 1), with 10 sDNBs identified by our method (**S8 Table**)  The genes of sDNB of every sample in stage IIIB for LUAD.(XLSX)  Click here for additional data file
Genes (7): ANKS4B, PA2G4, KRT86, COL22A1, REEP6, SMURF2, ARHGEF39
